Paper: PMC8082553
Source: Rummagene, which extracts columns of genes from supplementary tables. Genes are given as human symbols even where the study used another organism, and not in the table's order.

Column: mmc3.xlsx-Sheet1-Gene_name
Caption: Supplementary Table 2
Genes (378): AACS ABCA4 ABCA5 ABITRAM ACHE ACSBG1 ADAMTS17 ADAMTS9 ADK AGPAT3 AICDA AIFM2 AIFM3 AKAP19 AKR1B10 AKR1D1 ALKAL2 AMIGO2 AMN1 ANGPTL4 AQP3 ARHGAP25 ARHGEF26 ARHGEF39 ARSH ATP6V0A4 ATP8B3 B3GALT5 B3GAT1 B3GNT3 BAALC BATF3 BCO2 BEAN1 BHLHE22 BHLHE23 BMPR1B C16orf89 C1QTNF12 C1QTNF4 C7 CA10 CA12 CA4 CACNA1B CACNA2D3 CALB1 CALB2 CALCR CALHM1 CAPN9 CASR CASTOR2 CAV1 CAV2 CBR3 CCDC28A CCDC80 CCK CCL4 CCN3 CCNO CD9 CDC20B CDH18 CDHR1 CDK18 CELA2A CEMIP CERK CFTR CHST3 CISH CITED2 CNTN3 CNTN4 CNTN6 COL14A1 CPE CPEB2 CRLF1 CTNNAL1 CXCL14 CXCR1 CYFIP2 CYP2R1 CYP2W1 CYP51A1 DCDC2 DENND3 DGKB DHCR24 DIO1 DIO2 DLX2 DMRT2 DNM3 DNMT3B DRD5 DSEL DSP EDNRB EFNB2 EIF2AK4 ELL2 EPB41L3 EPHA3 EPHX4 ERBB4 ERC2 ETV1 FADS2 FADS6 FANCA FBLN7 FBN2 FDFT1 FDPS FFAR4 FGB FGFR3 FGFR4 FHL1 FIBIN FKBP5 FMO3 FNDC1 FOS FOXN1 FOXO6 GADD45G GAL3ST2 GALNTL6 GALR1 GAREM1 GAS2 GATM GCNT3 GCNT7 GDAP1 GFRA1 GGT5 GJA8 GJB1 GK5 GKN2 GMNN GNAQ GNAT3 GPC5 GPR146 GPR176 GPR75 GSE1 GSTA3 HIVEP3 HK2 HMGCS1 HMMR HOXA4 HOXA5 HOXD12 HSD11B2 HSD17B7 HSPB9 ID1 ID3 IGFBP1 IGFBP5 IHH IL12B IL5RA ILDR2 INHBB INSIG1 INSR INSRR INTS9 ISG20 ITGB3 ITGB6 ITGB7 ITM2B ITPRID1 ITSN1 KCNE5 KCNJ5 KCNK12 KCTD4 KERA KIF26A KIFC3 KLF9 KLHL17 KREMEN1 KRT13 KRT24 KRT6A LAMP3 LBH LDLR LGR6 LHFPL5 LIMS2 LINGO3 LIPG LMO2 LPCAT1 LRP12 LRP8 LRRC10B LRRC31 LRRN1 LSS LTBP1 LUZP2 MAP1B MC5R MCHR2 MCM5 MCTP1 MDGA2 MELTF MEPE MFAP2 MGAT4D MGAT5B MME MMP1 MOB3B MOV10L1 MRC2 MSMO1 MST1R MVD MYL10 NANS NETO2 NEU4 NFKBIA NIPAL4 NLGN3 NOS1 NOVA1 NPPC NPY NPY5R NRG1 NRROS NRSN1 NRTN NSDHL NSG2 NSMF NTRK2 NUAK1 OPN1LW OVCH2 PALD1 PAPSS2 PCDH17 PCDH7 PCP4 PDE5A PDXK PDZRN3 PER2 PHACTR1 PHACTR3 PIP5K1B PIWIL1 PKIA PLA2G4F PLBD1 PLEK2 PLEKHA8 PLLP PLPP4 PLPPR1 PMP22 PNPLA3 PODN POF1B POLE PTGFR PTGR1 PTPN5 PTPRZ1 PTX3 PXDN RANBP3L RAPGEF2 RARRES1 RASGEF1A RASGRF2 RB1 REEP1 RFLNA RGS11 RGS6 RIPPLY2 RNF144B RNF168 ROBO1 ROGDI ROS1 RPRM RRM2 SALL3 SAMD11 SBK1 SCD SCG2 SCNN1B SELENBP1 SEMA3C SH3PXD2A SLC13A2 SLC13A5 SLC16A5 SLC24A2 SLC25A48 SLC28A3 SLC2A9 SLC39A8 SLC4A7 SLC51A SLC60A1 SLC8A1 SMIM15 SMIM5 SMPDL3A SNAP91 SNTA1 SORCS3 SP8 SPOCK1 SQLE ST6GAL1 STC1 STC2 STXBP4 SUSD2 SYNM SYPL1 SYT7 TBXAS1 TCF24 TEKT5 TENT5D TERT TFF2 TJP2 TMEM106B TMEM140 TMEM158 TMEM47 TMSB4X TNIP3 TRH TRPC5 TRPM1 TRPV4 TSNARE1 TSPAN16 TSPO TTC6 TULP1 TYRP1 UCHL1 UHRF1 USP13 VAC14 VCAN VSIG1 WNT5B ZBTB32 ZFAND5
